Paper: PMC10962101
Gene lists read by software from the paper's tables and supplementary files (Rummagene). Names were converted to human gene symbols, whatever the organism studied; row order is not kept.

Column: 12944_2024_2083_MOESM1_ESM.docx-0-Genes
Genes (7): BGLAP, ELOVL2, FADS1, FADS2, RUNX2, SOD2, SPP1
